Gene lists read by software from the paper's tables and supplementary files (Rummagene). Names were converted to human gene symbols, whatever the organism studied; row order is not kept.

Genes (9): RELB, GSR, PDLIM1, SOD2, PTGS2, RAF1, ALOX12, TNFSF14, DUSP1
Column: jir-18-1609.nxml-Table_2-Unnamed_0

Paper: PMC11806709
